Source: Rummagene, which extracts columns of genes from supplementary tables. Genes are given as human symbols even where the study used another organism, and not in the table's order.

Genes (26): CACNA2D1 ATP6V0A4 FBN2 CLDN10 IGFBP2 ASPM CD302 TSPAN8 SERPINB6 KLK2 SULF2 SGO2 NPTX1 GLI1 MSH6 TOP2A MSH2 SMOC2 CLU CHI3L1 GOLGA4 HELLS CENPF COL6A3 NKX3-1 IGFBP5
Column: 12917_2025_Article_5046.nxml-Table_2-Gene

Paper: PMC12512813
